Paper: PMC3465532 (part 1 of 7)
Gene lists read by software from the paper's tables and supplementary files (Rummagene). Names were converted to human gene symbols, whatever the organism studied; row order is not kept.

Column: NIHMS393293-supplement-1.pdf-8-Unnamed_1
Caption: will be presented in a later publication. Demographic and clinical characteristics are presented in **Supplemental Table 1**
Genes (6): GATA3 MAP2K4 MAP3K1 PIK3CA TBXT TP53

Column: NIHMS393293-supplement-1.pdf-19-Unnamed_2
Caption: will be presented in a later publication. Demographic and clinical characteristics are presented in **Supplemental Table 1**
Genes (24): ACACA ACACB AKT3 ANLN ANXA1 AR ARAF ARID1A ATM BAK1 BAX BCL2 BCL2L1 BCL2L11 BECN1 BID BRAF CTNNA1 CTNNB1 EIF4EBP1 NCOA3 PRKAA1 TP53BP1 YWHAE

Column: NIHMS393293-supplement-1.pdf-20-JUN
Caption: will be presented in a later publication. Demographic and clinical characteristics are presented in **Supplemental Table 1**
Genes (26): BIRC2 CASP7 CASP8 CASP9 CAV1 CCNB1 CCND1 CCNE1 CDH1 CHEK1 CHEK2 CLDN7 COL6A1 DVL3 EEF2 EEF2K EGFR EIF4E ITGA2 KIT MET MYC PARK7 PECAM1 PTGS2 RAF1

Column: NIHMS393293-supplement-1.pdf-21-ER-alpha_pS118
Caption: will be presented in a later publication. Demographic and clinical characteristics are presented in **Supplemental Table 1**
Genes (17): ERBB2 ERBB3 ERCC1 ERRFI1 ESR1 GAB2 GATA3 HSPA1A IGFBP2 INPP4B IRS1 KRAS MAP2K1 MAPK1 MAPK9 MSH2 PTK2

Column: NIHMS393293-supplement-1.pdf-21-ESR1
Caption: will be presented in a later publication. Demographic and clinical characteristics are presented in **Supplemental Table 1**
Genes (25): ERBB2 ERBB3 ERCC1 ERRFI1 ESR1 FN1 FOXO3 GAB2 GATA3 HSPA1A IGF1R IGFBP2 INPP4B IRS1 KRAS LCK MAP2K1 MAPK1 MAPK8 MAPK9 MRE11 MSH2 PTK2 STK11 XRCC5

Column: NIHMS393293-supplement-1.pdf-22-Unnamed_2
Caption: will be presented in a later publication. Demographic and clinical characteristics are presented in **Supplemental Table 1**
Genes (26): AKT1S1 CDH2 CDH3 CDKN1A CDKN1B MAPK14 MSH6 MTOR NF2 NFKB1 NOTCH1 NOTCH3 PARP1 PCNA PDCD4 PDK1 PEA15 PGR PIK3CA PRKCA PRKCD PXN RPS6KA1 RPS6KB1 SERPINE1 TP53

Column: NIHMS393293-supplement-1.pdf-23-PRDX1_1
Caption: will be presented in a later publication. Demographic and clinical characteristics are presented in **Supplemental Table 1**
Genes (28): DIABLO KDR MAPT PTCH1 PTEN RAB25 RAD50 RAD51 RB1 RBM3 RPS6 SCD SETD2 SHC1 SMAD1 SMAD3 SMAD4 SNAI2 SRC STAT3 STAT5A STMN1 SYK TGM2 TSC2 VASP WWTR1 XBP1

Column: NIHMS393293-supplement-4.xls-Sheet_1-Supplemental_Table_6_List_of_potential_drug_targets_based_on_somatic_mutation_and_DNA_copy_number_changes
Genes (34): ABL1 ABL2 AKT1 AKT2 AKT3 ALK BRAF CDK4 CDK6 DDR1 DDR2 EGFR ERBB2 ERBB3 ERBB4 FGFR2 FGFR3 FGFR4 INPP4B JAK1 JAK2 JAK3 KIT LTK MET MST1R PDGFRA PDGFRB PIK3CA PIK3R1 PIK3R3 PTEN ROS1 TYK2

Column: NIHMS393293-supplement-2.xls-SuppTable2-Supplemental_Table_2_The_list_of_Significantly_Mutated_Genes_SMG_based_upon_all_breast_cancers_and_according_to_mRNA_and_clinical_subtypes
Genes (53): AFF2 AKAP3 AKT1 ATN1 ATP2B2 CBFB CCND3 CDH1 CDKN1B CLEC19A CTCF DCAF4L2 DGKG FAM47C FOXA1 GATA3 GPR32 GPS2 H1-2 KCNB2 KMT2C MAP2K4 MAP3K1 MED23 MICA MYB NCOR1 NF1 OR2G3 OR2L2 OR6A2 PIK3CA PIK3R1 PIWIL1 PNPLA3 PTEN PTPN22 PTPRD RB1 RPGR RUNX1 RYR2 SF3B1 SRPRA TBL1XR1 TBX3 TLR4 TP53 TPRX1 TRIM6-TRIM34 USH2A WNT7A ZFP36L1

Column: NIHMS393293-supplement-2.xls-SuppTable3-Supplemental_Table_3_Deleterious_germline_variants_detected_using_whole_exome_sequencing_of_blood_DNA
Genes (9): ATM BRCA1 BRCA2 BRIP1 CHEK2 NBN PTEN RAD51C TP53

Column: NIHMS393293-supplement-2.xls-SuppTable4-Unnamed_1
Genes (485): A2M ACADVL ACTA1 ACTG2 ACVR1 ADAM12 ADAMTS5 AGTR1 AIF1 AK5 ALDH1A3 ALDH2 ALKBH3 ANPEP APOBEC3C APOC2 AQP3 AQP5 ARHGAP22 ARHGAP9 ARHGEF4 ARL11 ART5 ASCL2 ASS1 ATP10A B3GNT3 B3GNT5 BANK1 BCL11A BMP8A BNC2 BTG3 C1S C3 CABCOCO1 CACNA1C CALD1 CALML3 CARD9 CAVIN3 CBR1 CCDC3 CCDC8 CCDC88B CCDC89 CCL22 CCL23 CCND2 CCNJL CD37 CD40 CD6 CD8B CDC14B CDH11 CDH22 CDO1 CFAP300 CHI3L1 CHI3L2 CHL1 CHODL CHRDL2 CHRNA3 CHRNB1 CHST3 CHST6 CHST8 CIMIP1 CITED4 CLDN1 CLDN11 CLDN19 CLEC2B CLIC5 CLIC6 CLIP4 CLXN CNN1 CNN3 COG6 COL14A1 COL17A1 COL18A1 COL1A1 COL1A2 COL23A1 COL5A1 COL6A2 COL9A3 COTL1 CPXM1 CRIM1 CST6 CST7 CTSK CUL4B CX3CL1 CXCL1 CXCL12 CXCL5 CYB5R2 CYP7B1 CYRIA CYSTM1 DCC DDR2 DGKI DHRS12 DIO2 DIRAS3 DISC1 DKK1 DLL1 DMD DNAI3 DNM3 DOCK8 DOK5 DPYSL3 DRC1 DRC2 DSC3 DSE DYNC1I1 DYRK3 DZIP1 ECRG4 EDN3 EFEMP1 EFEMP2 EGFR EIF5A2 ELMO1 EMB ENTHD1 ENTPD3 EOMES EPHB1 EVC2 FABP3 FADS2 FAM124B FAM131B FAM89A FAP FARP1 FBLIM1 FBLN2 FBLN5 FCGBP FES FGF10 FGF2 FLRT2 FMOD FNDC4 FOLR1 FOXF2 FOXO1 FST FSTL1 FUT7 FUT9 FZD10 FZD9 GAB3 GALM GALNT12 GALNT5 GAS7 GDF10 GGN GJA1 GJB5 GLI1 GLRX GLT8D2 GMFG GNA14 GNG11 GOLM1 GPM6B GPR62 GPX7 GRIA3 GRP GSPT2 GSTP1 GYPC HAAO HAND2 HCLS1 HGF HLA-DPB1 HOXA2 HOXA4 HOXA5 HOXA9 HSD17B2 HSPB2 HTRA1 HYDIN ICAM2 ID4 IFNGR2 IGF1 IL17B IL1RAP IL2RB IL32 IRAK3 ITM2A JAM2 JPH2 KCNA2 KCNE5 KCNJ2 KCNK13 KCNK17 KCNK5 KCNN4 KCTD1 KCTD12 KIF17 KLHL34 KLHL5 KLK10 KLK5 KLK7 KLK8 KRT15 KRT16 KRT17 KRT6A KRT7 LAMB1 LAMB3 LAMC1 LCN12 LCN2 LGALS3 LHFPL6 LIMS2 LIPG LOXL4 LPP LPXN LTF LY75 MACROH2A2 MAGEE2 MAL MAMDC2 MAML2 MAP3K14 MDFI MED4 MET MFAP4 MGAT3 MIA MICU2 MICU3 MMP7 MOB3B MRGPRF MRPS21 MSRB3 MTMR2 MYL9 NAA16 NAP1L3 NDN NDP NEFH NEFM NEK6 NFYC NINJ2 NLGN4X NPFFR2 NPY5R NRN1 NSG1 NTRK2 NTRK3 NXN OLFML2B OSBPL3 OSR1 OXGR1 OXT P3H2 PAK5 PAM PAQR8 PARP8 PBX4 PCDH7 PCED1B PCSK5 PDGFRA PDLIM4 PDPN PELI2 PHACTR2 PHYHD1 PHYHIP PID1 PIK3CD PIK3R1 PKDREJ PKIA PLAC8 PLAGL1 PLD1 PLEKHF1 PLEKHG5 PLPP7 PLS3 PLSCR4 PLXDC2 PNMA3 POGLUT2 POMC PON3 PPM1M PPP1R14A PPP1R14C PPP1R1B PPP2R2B PRKCQ PRKD1 PRNP PRSS27 PSTPIP1 PTGDR PTGDS PTGIS PTH2R PTPRM PXDC1 RAB20 RAB31 RAB33A RAB38 RAB3IL1 RAC2 RARB RARRES1 RASIP1 RASL10A RASSF2 RBP5 RCSD1 RECK RELB RGN RGS14 RIC3 RIMS3 RPS6KA2 RRAD RSPO1 RSPO3 RTN1 RUNX1 RUNX1T1 RUNX2 RUNX3 RYR1 S100A1 S100A2 S100A4 SCARA3 SCGB3A1 SCMH1 SCN2B SCN4B SCN5A SCNN1A SCPEP1 SDHAF3 SERPINE2 SERPING1 SESN3 SFRP1 SFRP2 SGCD SKAP2 SLC25A20 SLC34A2 SLC40A1 SLC46A2 SLC46A3 SLC49A3 SLC5A1 SLFN12 SLIT2 SMO SNAI2 SOD3 SOSTDC1 SOX7 SPARC SPARCL1 SPART SPATA18 SPATA6 SPNS3 SPON1 SSPN ST8SIA1 STAC2 STARD13 STAT4 STAT5A STK24 STK33 STMN2 SYT11 SYT6 SYT8 TAGLN TBX5 TCF7 TEKT3 TENT5B TES TEX29 TFPI TFPI2 TGFBR2 TGFBR3 THBS3 TIMP1 TINAGL1 TIPE2 TLE4 TLL1 TMEM130 TMEM35A TMEM71 TMEM92 TNC TNFRSF10C TNFRSF11B TNFSF12 TOX2 TP63 TPM1 TPM2 TPST1 TRIM17 TRIM29 TRMT9B TRO TRPV4 TSPYL5 TTC23 UBE2E3 UBLCP1 UNC13D VCAN VIPR2 VNN2 VSNL1 VWA1 WASF3 WIF1 WIPF1 WNT10A WNT2 WNT5B YBX3 YPEL4 ZBTB18 ZEB2 ZMYND12 ZNF132 ZNF185 ZNF502 ZNF532

Column: NIHMS393293-supplement-3.xls-total_set_amplifications-11q14_1
Genes (14): AAMDC ALG8 AQP11 CLNS1A GAB2 GDPD4 INTS4 KCTD14 KCTD21 NDUFC2 PAK1 RSF1 THRSP USP35

Column: NIHMS393293-supplement-3.xls-total_set_amplifications-12q15
Genes (6): CPM CPSF6 FRS2 LYZ MDM2 YEATS4

Column: NIHMS393293-supplement-3.xls-total_set_amplifications-8q21_13
Genes (6): HEY1 MRPS28 PAG1 TPD52 ZBTB10 ZNF704

Column: NIHMS393293-supplement-3.xls-total_set_amplifications-3q26_32
Genes (8): GNB4 KCNMB2 KCNMB3 MFN1 PIK3CA TBL1XR1 ZMAT3 ZNF639

Column: NIHMS393293-supplement-3.xls-total_set_amplifications-10q22_3
Genes (10): ANXA11 EIF5AL1 PLAC9 PPIF SFTPA1 SFTPA2 SFTPD TMEM254 ZCCHC24 ZMIZ1

Column: NIHMS393293-supplement-3.xls-total_set_amplifications-1q44
Genes (124): ACTN2 ADSS2 AGT AHCTF1 AKT3 ARID4B ARV1 B3GALNT2 C1orf198 CAPN9 CATSPERE CEP170 CHML CHRM3 CNST COA6 COG2 COX20 DESI2 DISC1 DRC8 EDARADD EGLN1 ERO1B EXO1 EXOC8 FAM89A FH FMN2 FSAF1 GALNT2 GCSAML GGPS1 GNG4 GNPAT GPR137B GREM2 HEATR1 HNRNPU IRF2BP2 KCNK1 KIF26B KMO LGALS8 LYST MAP10 MAP1LC3C MTR NID1 NLRP3 NTPCR OPN3 OR11L1 OR13G1 OR14A16 OR14C36 OR14I1 OR1C1 OR2AK2 OR2B11 OR2C3 OR2G2 OR2G3 OR2G6 OR2L13 OR2L2 OR2L3 OR2L8 OR2M2 OR2M3 OR2M4 OR2M5 OR2M7 OR2T1 OR2T10 OR2T11 OR2T12 OR2T2 OR2T27 OR2T29 OR2T3 OR2T33 OR2T34 OR2T35 OR2T4 OR2T5 OR2T6 OR2T8 OR2W3 OR6F1 PCNX2 PGBD2 PGBD5 PLD5 RBM34 RGS7 RYR2 SCCPDH SDCCAG8 SH3BP5L SIPA1L2 SLC35F3 SMYD3 SPMIP3 SPRTN TARBP1 TBCE TFB2M TOMM20 TRIM58 TRIM67 TSNAX TTC13 VN1R5 WDR64 ZBTB18 ZNF124 ZNF496 ZNF669 ZNF670 ZNF672 ZNF692 ZNF695 ZP4

Column: NIHMS393293-supplement-3.xls-total_set_amplifications-19q13_42
Genes (38): BRSK1 CCDC106 COX6B2 DNAAF3 EPN1 EPS8L1 FIZ1 GARIN5B HSPBP1 IL11 ISOC2 KMT5C NAT14 NLRP11 NLRP9 PPP1R12C PPP6R1 PTPRH RDH13 RFPL4A RPL28 SBK2 SHISA7 SSC5D SYT5 TMEM150B TMEM190 TMEM86B TNNI3 TNNT1 U2AF2 UBE2S ZNF524 ZNF579 ZNF580 ZNF581 ZNF628 ZNF784

Column: NIHMS393293-supplement-3.xls-total_set_amplifications-12p13_33
Genes (10): B4GALNT3 CCDC77 ERC1 IQSEC3 KDM5A NINJ2 RAD52 SLC6A12 SLC6A13 WNK1

Column: NIHMS393293-supplement-3.xls-total_set_amplifications-4q13_3
Genes (5): AFM AFP ALB ANKRD17 COX18

Column: NIHMS393293-supplement-3.xls-total_set_amplifications-11p13
Genes (12): CCDC73 CD59 CSTF3 DEPDC7 EIF3M FBXO3 HIPK3 KIAA1549L PRRG4 QSER1 TCP11L1 WT1

Column: NIHMS393293-supplement-3.xls-total_set_amplifications-6p23
Genes (39): ADTRP ATXN1 C6orf52 CAP2 CD83 DEK DTNBP1 EDN1 ELOVL2 ERVFRD-1 FAM8A1 GCM2 GCNT2 GFOD1 GMPR HIVEP1 JARID2 KDM1B KIF13A MAK MCUR1 MYLIP NEDD9 NHLRC1 NOL7 NUP153 PAK1IP1 PHACTR1 RANBP9 RBM24 RNF182 SIRT5 SYCP2L TBC1D7 TFAP2A TMEM14B TMEM14C TMEM170B TPMT

Column: NIHMS393293-supplement-3.xls-total_set_amplifications-10p13
Genes (50): AKR1C1 AKR1C2 AKR1C3 AKR1C4 AKR1C8 AKR1E2 ANKRD16 ASB13 ATP5F1C BEND7 CALML3 CALML5 CAMK1D CCDC3 CDC123 CELF2 DHTKD1 ECHDC3 FBH1 FRMD4A GATA3 GDI2 IL15RA IL2RA ITIH2 ITIH5 KIN KLF6 MCM10 NET1 NUDT5 OPTN PFKFB3 PFKP PHYH PITRM1 PRKCQ PROSER2 PRPF18 RBM17 SEC61A2 SEPHS1 SFMBT2 TAF3 TASOR2 TUBAL3 UCMA UCN3 UPF2 USP6NL

Column: NIHMS393293-supplement-3.xls-Basal_amplifications-Unnamed_2
Genes (379): ACKR1 ACP6 ADAM15 ADAMTS4 ADAMTSL4 ADAR AIM2 ANKRD34A ANKRD35 ANP32E ANXA9 APCS APH1A APOA2 AQP10 ARHGAP30 ARHGEF11 ARHGEF2 ARNT ASH1L ATF6 ATP1A2 ATP1A4 ATP8B2 B4GALT3 BCAN BCL9 BGLAP BNIPL BOLA1 C1orf226 C1orf54 C1orf56 C2CD4D CA14 CADM3 CASQ1 CCT3 CD160 CD1A CD1B CD1C CD1D CD1E CD244 CD48 CD5L CD84 CDC42SE1 CELF3 CERS2 CFAP126 CFAP141 CFAP45 CGN CHD1L CHRNB2 CHTOP CIART CKS1B CLK2 COPA CRABP2 CRCT1 CREB3L4 CRNN CRP CRTC2 CTSK CTSS DAP3 DCAF8 DCST1 DCST2 DDR2 DEDD DENND4B DPM3 DUSP12 DUSP23 ECM1 EFNA1 EFNA3 EFNA4 ENSA ENTREP3 ETV3 ETV3L F11R FCER1A FCER1G FCGR1A FCGR2A FCGR2B FCGR2C FCGR3A FCGR3B FCRL1 FCRL2 FCRL3 FCRL4 FCRL5 FCRL6 FCRLA FCRLB FDPS FLAD1 FLG FLG2 FMO5 GABPB2 GATAD2B GBA1 GJA5 GJA8 GLMP GOLPH3L GON4L GPATCH4 GPHRA GPHRB H2AC20 H2AC21 H2BC21 H3C13 HAPLN2 HAX1 HCN3 HDGF HJV HORMAD1 HRNR HSPA6 IFI16 IGSF8 IGSF9 IL6R ILF2 INSRR INTS3 IQGAP3 ISG20L2 ITGA10 ITLN1 ITLN2 IVL JTB KCNJ10 KCNJ9 KCNN3 KHDC4 KIRREL1 KLHDC9 KPLCE KPRP KRTCAP2 LAMTOR2 LCE1A LCE1B LCE1C LCE1D LCE1E LCE1F LCE2A LCE2B LCE2C LCE2D LCE3A LCE3B LCE3C LCE3D LCE3E LCE4A LCE5A LCE6A LELP1 LENEP LINGO4 LIX1L LMNA LRRC71 LTAP1 LY9 LYSMD1 MCL1 MEF2D METTL25B MEX3A MINDY1 MLLT11 MNDA MPZ MRPL24 MRPL9 MRPS21 MSTO1 MTMR11 MTX1 MUC1 NAXE NBPF10 NBPF14 NBPF15 NBPF9 NCSTN NDUFS2 NECTIN4 NES NHLH1 NIT1 NOS1AP NOTCH2 NPR1 NR1I3 NTRK1 NUDT17 NUP210L OAZ3 OLFML2B OR10J1 OR10J5 OR10K1 OR10K2 OR10R2 OR10T2 OR10X1 OR10Z1 OR6K2 OR6K3 OR6K6 OR6N1 OR6N2 OR6P1 OR6Y1 OTUD7B PAQR6 PBXIP1 PCP4L1 PDE4DIP PDZK1 PEA15 PEAR1 PEX11B PEX19 PFDN2 PGLYRP3 PGLYRP4 PI4KB PIAS3 PIGM PIP5K1A PKLR PLEKHO1 PMF1 PMVK POGZ POLR3C POLR3GL PPIAL4A PPIAL4E PPIAL4G PPOX PRCC PRKAB2 PRPF3 PRUNE1 PSMB4 PSMD4 PYGO2 PYHIN1 RAB13 RAB25 RBM8A RFX5 RHBG RIIAD1 RIT1 RNF115 RORC RPRD2 RPS27 RPTN RUMY2 RUMY4 RUSC1 RXFP4 S100A1 S100A10 S100A11 S100A12 S100A13 S100A14 S100A16 S100A2 S100A3 S100A4 S100A5 S100A6 S100A7 S100A7A S100A8 S100A9 SCAMP3 SCNM1 SDHC SEC22B SELENBP1 SEMA4A SEMA6C SETDB1 SF3B4 SH2D1B SH2D2A SHC1 SHE SLAMF1 SLAMF6 SLAMF7 SLAMF8 SLAMF9 SLC25A44 SLC27A3 SLC39A1 SLC50A1 SMCP SMG5 SNAPIN SNX27 SPATA46 SPRR1A SPRR1B SPRR2A SPRR2B SPRR2D SPRR2E SPRR2F SPRR2G SPRR3 SPRR4 SPTA1 SSR2 SV2A SYT11 TAGLN2 TARS2 TCHH TCHHL1 TDRD10 TDRKH THBS3 THEM4 THEM5 TIPE2 TMEM79 TMOD4 TOMM40L TPM3 TRIM46 TSACC TSTD1 TTC24 TUFT1 TXNIP UAP1 UBAP2L UBE2Q1 UBQLN4 UFC1 UHMK1 USF1 USP21 VANGL2 VHLL VPS45 VPS72 VSIG8 YY1AP1 ZBTB7B ZNF687

Column: NIHMS393293-supplement-3.xls-Basal_amplifications-Unnamed_5
Genes (11): CCT6A CHCHD2 EGFR LANCL2 MRPS17 NIPSNAP2 PHKG1 PSPH SUMF2 VOPP1 ZNF713

Column: NIHMS393293-supplement-3.xls-Basal_amplifications-Unnamed_6
Genes (94): ACTN2 ADSS2 AHCTF1 AKT3 B3GALNT2 CATSPERE CEP170 CHML CHRM3 CNST COX20 DESI2 DRC8 EDARADD ERO1B EXO1 FH FMN2 GCSAML GNG4 GPR137B GREM2 HEATR1 HNRNPU KIF26B KMO LGALS8 LYST MAP1LC3C MTR NID1 NLRP3 OPN3 OR11L1 OR13G1 OR14A16 OR14C36 OR14I1 OR1C1 OR2AK2 OR2B11 OR2C3 OR2G2 OR2G3 OR2G6 OR2L13 OR2L2 OR2L3 OR2L8 OR2M2 OR2M3 OR2M4 OR2M5 OR2M7 OR2T1 OR2T10 OR2T11 OR2T12 OR2T2 OR2T27 OR2T29 OR2T3 OR2T33 OR2T34 OR2T35 OR2T4 OR2T5 OR2T6 OR2T8 OR2W3 OR6F1 PGBD2 PLD5 RGS7 RYR2 SCCPDH SDCCAG8 SH3BP5L SMYD3 SPMIP3 TBCE TFB2M TRIM58 VN1R5 WDR64 ZBTB18 ZNF124 ZNF496 ZNF669 ZNF670 ZNF672 ZNF692 ZNF695 ZP4

Column: NIHMS393293-supplement-3.xls-Basal_amplifications-Unnamed_7
Genes (41): ACTL6A ACTRT3 CLDN11 ECT2 EIF5A2 FNDC3B GHSR GNB4 GPR160 KCNMB2 KCNMB3 LRRC31 LRRC34 LRRIQ4 MECOM MFN1 MRPL47 MYNN NAALADL2 NCEH1 NDUFB5 NLGN1 PEX5L PHC3 PIK3CA PLD1 PRKCI RPL22L1 SAMD7 SEC62 SKIL SLC2A2 SLC7A14 SPATA16 TBL1XR1 TMEM212 TNFSF10 TNIK USP13 ZMAT3 ZNF639

Column: NIHMS393293-supplement-3.xls-Basal_amplifications-Unnamed_8
Genes (30): ADPRHL1 ANKRD10 ARHGEF7 ATP11A ATP4B CARS2 COL4A1 COL4A2 CUL4A DCUN1D2 F10 F7 GAS6 GRK1 GRTP1 ING1 LAMP1 MCF2L NAXD PCID2 PROZ RAB20 RASA3 SLC9D1 SOX1 SPACA7 TEX29 TFDP1 TMEM255B TUBGCP3

Column: NIHMS393293-supplement-3.xls-Basal_amplifications-Unnamed_11
Genes (80): AARS2 ABCC10 APOBEC2 BICRAL BYSL C6orf132 CAPN11 CCND3 CDC5L CNPY3 CRIP3 CUL7 CUL9 DLK2 DNPH1 DRC5 FOXP4 FRS3 GNMT GTPBP2 GUCA1A GUCA1B HSP90AB1 KLC4 KLHDC3 LRFN2 LRRC73 MAD2L1BP MDFI MEA1 MED20 MRPL14 MRPL2 MRPS10 MRPS18A NCR2 NFKBIE NFYA OARD1 PEX39 PEX6 PGC POLH POLR1C PPP2R5D PRICKLE4 PRPH2 PTCRA PTK7 RPL7L1 RRP36 RSPH9 SLC22A7 SLC29A1 SLC35B2 SPATS1 SRF SUPT3H TAF8 TBCC TFEB TJAP1 TMEM151B TMEM63B TOMM6 TREM1 TREM2 TREML1 TREML2 TREML4 TRERF1 TSPO2 TTBK1 UBR2 UNC5CL USP49 VEGFA XPO5 YIPF3 ZNF318

Column: NIHMS393293-supplement-3.xls-Basal_amplifications-Unnamed_12
Genes (28): ARL5C CACNB1 CDK12 CISD3 CWC25 ERBB2 FBXL20 FBXO47 GRB7 IKZF3 LASP1 MED1 MIEN1 MLLT6 NEUROD2 PCGF2 PGAP3 PIP4K2B PLXDC1 PNMT PPP1R1B PSMB3 RPL19 RPL23 SPMAP1 STAC2 STARD3 TCAP

Column: NIHMS393293-supplement-3.xls-Basal_amplifications-Unnamed_14
Genes (59): ADARB2 AKR1C1 AKR1C2 AKR1C3 AKR1C4 AKR1C8 AKR1E2 ANKRD16 ASB13 ATP5F1C BEND7 CALML3 CALML5 CAMK1D CCDC3 CDC123 CELF2 DHTKD1 DIP2C ECHDC3 FBH1 FRMD4A GATA3 GDI2 GTPBP4 IDI1 IDI2 IL15RA IL2RA ITIH2 ITIH5 KIN KLF6 LARP4B MCM10 NET1 NUDT5 OPTN PFKFB3 PFKP PHYH PITRM1 PRKCQ PROSER2 PRPF18 RBM17 SEC61A2 SEPHS1 SFMBT2 TAF3 TASOR2 TUBAL3 TUBB8 UCMA UCN3 UPF2 USP6NL WDR37 ZMYND11

Column: NIHMS393293-supplement-3.xls-Basal_amplifications-Unnamed_15
Genes (17): ADIPOR2 B4GALNT3 CACNA1C CACNA2D4 CCDC77 DCP1B ERC1 FBXL14 IQSEC3 KDM5A LRTM2 NINJ2 RAD52 SLC6A12 SLC6A13 WNK1 WNT5B

Column: NIHMS393293-supplement-3.xls-Basal_amplifications-Unnamed_17
Genes (16): ACP1 ADI1 ALKAL2 ALLC COLEC11 EIPR1 FAM110C MYT1L PXDN RNASEH1 RPS7 SH3YL1 SNTG2 TMEM18 TPO TRAPPC12

Column: NIHMS393293-supplement-3.xls-Basal_amplifications-Unnamed_18
Genes (5): APIP CAT EHF ELF5 PDHX

Column: NIHMS393293-supplement-3.xls-Basal_amplifications-Unnamed_19
Genes (85): ABHD2 ACAN ADAMTS17 ADAMTSL3 AEN AGBL1 AKAP13 ALDH1A3 ALPK3 ANPEP AP3S2 ARRDC4 ASB7 BLM CERS3 CHD2 CHSY1 CIB1 CRTC3 DET1 FAM174B FANCI FES FURIN GDPGP1 HAPLN3 HDDC3 IDH2 IGF1R IQGAP1 ISG20 KIF7 KLHL25 LINS1 LRRC28 LRRK1 LYSMD4 MAN2A2 MCTP2 MEF2A MESP1 MESP2 MFGE8 MRPL46 MRPS11 NGRN NMB NR2F2 NTRK3 OR4F15 OR4F6 PCSK6 PDE8A PEX11A PGPEP1L PLIN1 POLG PRC1 RCCD1 RGMA RHCG RLBP1 SEC11A SELENOS SEMA4B SLC28A1 SLCO3A1 SNRPA1 SPATS1 ST8SIA2 SV2B SYNM TARS3 TICRR TM2D3 TTC23 TTLL13 UNC45A VPS33B WDR73 WDR93 ZNF592 ZNF710 ZNF774 ZSCAN2

Column: NIHMS393293-supplement-3.xls-Basal_amplifications-Unnamed_24
Genes (12): ANO1 CCND1 CTTN FADD FGF19 FGF3 FGF4 LTO1 MYEOV PPFIA1 SHANK2 TPCN2

Column: NIHMS393293-supplement-3.xls-Basal_amplifications-Unnamed_25
Genes (88): AAMDC ACER3 ALG8 ANKRD42 AQP11 ARRB1 B3GNT6 BKGD CAPN5 CCDC81 CCDC83 CCDC89 CCDC90B CEP295 CHORDC1 CHRDL2 CLNS1A CREBZF CTSC DDIAS DEUP1 DGAT2 DLG2 EED EMSY FAM181B FAT3 FZD4 GAB2 GDPD4 GDPD5 GRM5 HEPHL1 HIKESHI INTS4 KCTD14 KCTD21 KLHL35 LRRC32 MAP6 ME3 MED17 MOGAT2 MTNR1B MYO7A NAALAD2 NARS2 NDUFC2 NEU3 NOX4 OMP OR2AT4 PAK1 PANX1 PCF11 PICALM POLD3 PRCP PRSS23 RAB30 RAB38 RNF169 RPS3 RSF1 SERPINH1 SLC36A4 SLCO2B1 SMCO4 SPCS2 SYTL2 TAF1D TENM4 THAP12 THRSP TMEM126A TMEM126B TMEM135 TRIM49 TRIM64 TRIM77 TSKU TYR UBTFL1 USP35 UVRAG VSTM5 WNT11 XRRA1

Column: NIHMS393293-supplement-3.xls-Basal_amplifications-Unnamed_26
Genes (91): ABRACL ADAT2 ADGRG6 AHI1 AIG1 AKAP7 ALDH8A1 ARFGEF3 ARG1 ARHGAP18 BCLAF1 C6orf58 CCDC28A CCN2 CENPW CITED2 CTAGE9 ECHDC1 ECT2L ENPP1 ENPP3 EPB41L2 EPM2A EYA4 FBXO30 FUCA2 HBS1L HDDC2 HEBP2 HECA HEY2 HINT3 HIVEP2 IFNGR1 IL20RA IL22RA2 KIAA0408 L3MBTL3 LAMA2 LTV1 MAP3K5 MAP7 MED23 MOXD1 MTCL3 MTFR2 MYB NCOA7 NHSL1 NMBR OLIG3 OR2A4 PBOV1 PDE7B PERP PEX3 PEX7 PHACTR2 PLAGL1 PTPRK REPS1 RNF146 RPS12 RSPO3 SAMD3 SF3B5 SGK1 SLC18B1 SLC2A12 SLC35D3 STX11 STX7 TAAR1 TAAR2 TAAR5 TAAR6 TAAR8 TAAR9 TBPL1 TCF21 THEMIS TMEM200A TMEM244 TNFAIP3 TRMT11 TXLNB UTRN VNN1 VNN2 VTA1 ZC2HC1B

Column: NIHMS393293-supplement-3.xls-Basal_amplifications-Unnamed_27
Genes (71): ABCC9 AEBP2 ALG10 ALG10B AMN1 BCAT1 BHLHE41 BICD1 BMAL2 C12orf71 C2CD5 CAPRIN2 CAPZA3 CCDC91 CMAS CPNE8 DDX11 DENND5B DNAI7 DNM1L ERGIC2 ETFBKMT ETFRF1 ETNK1 FAR2 FGD4 FGFR1OP2 GOLT1B GYS2 H3-5 IAPP INTS13 IPO8 IRAG2 ITPR2 KCNJ8 KLHL42 KRAS LDHB LMNTD1 MED21 MRPS35 OVCH1 PDE3A PKP2 PLCZ1 PLEKHA5 PPFIBP1 PTHLH PYROXD1 RASSF8 RECQL REP15 RESF1 SINHCAF SLCO1A2 SLCO1B1 SLCO1B3 SLCO1B3-SLCO1B7 SLCO1C1 SMCO2 SOX5 SPX SSPN ST8SIA1 STK38L SYT10 TM7SF3 TMTC1 TSPAN11 YARS2

Column: NIHMS393293-supplement-3.xls-Basal_amplifications-Unnamed_28
Genes (214): AANAT ABCA10 ABCA5 ABCA6 ABCA8 ABCA9 ACOX1 ACTG1 AFMID ALYREF AMZ2 ANAPC11 APOH ARHGDIA ARL16 ARMC7 ARSG ASPSCR1 ATP5PD AXIN2 BAHCC1 BAIAP2 BIRC5 BPTF BTBD17 C17orf58 C1QTNF1 CACNG1 CACNG4 CACNG5 CANT1 CARD14 CASKIN2 CBX2 CBX4 CBX8 CCDC137 CCDC40 CCDC57 CD300A CD300C CD300E CD300LB CD300LD CD300LF CD7 CDC42EP4 CDK3 CDR2L CEP112 CHMP6 COG1 CPSF4L CSNK1D CYBC1 CYGB CYTH1 DCXR DNAI2 DUS1L EIF4A3 ENGASE ENPP7 EVPL EXOC7 FAAP100 FADS6 FAM20A FASN FBF1 FDXR FN3K FN3KRP FOXJ1 FOXK2 FSCN2 GAA GALK1 GALR2 GCGR GGA3 GPR142 GPRC5C GPS1 GRB2 GRIN2C H3-3B HELZ HEXD HGS HID1 IL40 ITGB4 JMJD6 JPT1 KCNJ16 KCNJ2 KCTD2 KIF19 KPNA2 LGALS3BP LLGL2 LMTK1 LRRC45 MAFG MAP2K6 MCRIP1 METRNL METTL23 MFSD11 MGAT5B MIF4GD MRPL12 MRPL38 MRPL58 MRPS7 MTNAP1 MXRA7 MYADML2 MYO15B NARF NAT9 NDUFAF8 NHERF1 NOL11 NOTUM NPB NPLOC4 NPTX1 NT5C NUP85 OGFOD3 OTOP2 OTOP3 OXLD1 P4HB PCYT2 PDE6G PGS1 PITPNC1 PPP1R27 PRCD PRKAR1A PRKCA PRPSAP1 PSMD12 PYCR1 QRICH2 QTGAL RAB37 RAB40B RAC3 RBFOX3 RECQL5 RFNG RHBDF2 RNF157 RNF213 RPL38 RPTOR SAP30BP SDK2 SEC14L1 SECTM1 SGSH SIRT7 SLC16A3 SLC16A5 SLC16A6 SLC25A10 SLC25A19 SLC26A11 SLC38A10 SLC38A12 SLC39A11 SOCS3 SOX9 SPHK1 SRP68 SRSF2 SSTR2 ST6GALNAC1 ST6GALNAC2 SUMO2 SYNGR2 TBC1D16 TBCD TEN1 TEPSIN TEX19 TIMP2 TK1 TMC6 TMC8 TMEM94 TNRC6C TRIM47 TRIM65 TSEN54 TSPAN10 TTYH2 UBALD2 UBE2O UNC13D UNK USH1G USP36 UTS2R VCF1 WBP2 WDR45B WIPI1 ZACN ZNF750

Column: NIHMS393293-supplement-3.xls-Her2_amplifications-Unnamed_7
Genes (19): AAMDC ACER3 ALG8 AQP11 B3GNT6 CAPN5 CLNS1A GAB2 GDPD4 INTS4 KCTD14 KCTD21 MYO7A NDUFC2 OMP PAK1 RSF1 THRSP USP35

Column: NIHMS393293-supplement-3.xls-Her2_amplifications-Unnamed_8
Genes (57): ADIPOR1 ADORA1 ATP2B4 AVPR1B BTG2 CDK18 CHI3L1 CHIT1 CNTN2 CTSE CYB5R1 DSTYK ELK4 ETNK2 FMOD GOLT1A KDM5B KISS1 KLHDC8A KLHL12 LAX1 LEMD1 LGR6 LRRN2 MDM4 MYBPH MYOG NFASC NUAK2 NUCKS1 OPTC PIK3C2B PLEKHA6 PM20D1 PPFIA4 PPP1R12B PPP1R15B PRELP RAB29 RABIF RBBP5 REN RHEX RUMY1 SLC26A9 SLC41A1 SLC45A3 SLC60A1 SNRPE SOX13 SRGAP2 SYT2 TMCC2 TMEM183A TMEM81 UBE2T ZC3H11A

Column: NIHMS393293-supplement-3.xls-Her2_amplifications-Unnamed_11
Genes (19): ADGRD2 ARPC5L DENND1A GAPVD1 GOLGA1 HSPA5 LHX2 MAPKAP1 NEK6 NR5A1 NR6A1 OLFML2A PBX3 PPP6C PSMB7 RABEPK RPL35 SCAI WDR38

Column: NIHMS393293-supplement-3.xls-Her2_amplifications-Unnamed_12
Genes (18): BEST3 CCT2 CNOT2 CPM CPSF6 FRS2 KCNMB4 LGR5 LRRC10 LYZ MDM2 NUP107 PTPRB PTPRR RAB3IP SLC35E3 TSPAN8 YEATS4

Column: NIHMS393293-supplement-3.xls-Her2_amplifications-Unnamed_14
Genes (7): CLEC14A FOXA1 MIPOL1 NKX2-8 PAX9 SLC25A21 SSTR1

Column: NIHMS393293-supplement-3.xls-Her2_amplifications-Unnamed_15
Genes (76): ATP6V0D2 CA1 CA13 CA2 CA3 CALB1 CDH17 CHMP4C CIBAR1 CNBD1 CNGB3 CPNE3 CRISPLD1 DCAF4L2 DECR1 E2F5 ELOC FABP12 FABP4 FABP5 FABP9 GDAP1 GEM HEY1 HNF4G IL7 IMPA1 JPH1 KCNB2 LRRC69 LRRCC1 LY96 MMP16 MRPS28 NBN NECAB1 OSGIN2 OTUD6B PAG1 PDP1 PEX2 PI15 PIP4P2 PKIA PMP2 PSKH2 RAD54B RALYL RBIS RBM12B RDH10 RIPK2 RMDN1 RPL7 RUNX1T1 SBSPON SLC10A5 SLC26A7 SLC7A13 SNX16 STAU2 STMN2 TERF1 TMEM64 TMEM67 TMEM70 TPD52 TRIQK UBE2W VIRMA WWP1 ZBTB10 ZC2HC1A ZFAND1 ZFHX4 ZNF704

Column: NIHMS393293-supplement-3.xls-Her2_amplifications-Unnamed_16
Genes (46): ALOX5AP AMER2 ATP12A ATP8A2 C1QTNF9 C1QTNF9B CDK8 CDX2 CPAP FLT1 FLT3 GPR12 GSX1 GTF3A HMGB1 KATNAL1 LNX2 MEDAG MIPEP MTIF3 MTMR6 MTUS2 NUP58 PABPC3 PAN3 PARP4 PDX1 POLR1D POMP RASL11A RNF17 RNF6 RPL21 SACS SGCG SHISA2 SLC46A3 SLC7A1 SPATA13 TEX26 TNFRSF19 UBL3 URAD USP12 USPL1 WASF3

Column: NIHMS393293-supplement-3.xls-LumA_amplifications-11q23_1; NIHMS393293-supplement-3.xls-LumA_deletions-11q23_1
Genes (982): AAMDC AASDHPPT ABCC8 ABCG4 ABTB2 ACAT1 ACCS ACCSL ACER3 ACP2 ACRV1 ACTN3 ACY3 ADM AGBL2 AHNAK AIP AKIP1 ALDH3B1 ALDH3B2 ALG8 ALG9 ALKBH3 ALKBH8 ALX4 AMBRA1 AMOTL1 AMPD3 ANAPC15 ANGPTL5 ANKK1 ANKRD13D ANKRD42 ANKRD49 ANO1 ANO3 ANO5 API5 APIP APLNR APOA1 APOA4 APOA5 APOC3 AQP11 ARAP1 ARCN1 ARFGAP2 ARHGAP1 ARHGAP20 ARHGAP42 ARHGEF12 ARHGEF17 ARL14EP ARL2 ARRB1 ASCL3 ASRGL1 ATG13 ATG16L2 ATG2A ATL3 ATM ATP5MG B3GAT3 B3GNT6 BACE1 BAD BANF1 BATF2 BBOX1 BBS1 BCL9L BCO2 BDNF BEST1 BIRC2 BIRC3 BKGD BLID BMAL1 BRMS1 BSCL2 BSX BTBD10 BTBD18 BTG4 BUD13 C11orf16 C11orf24 C11orf52 C11orf58 C11orf65 C11orf68 C11orf71 C11orf86 C11orf87 C1QTNF4 C2CD2L C2CD3 CABP2 CABP4 CADM1 CALCA CALCB CAPN1 CAPN5 CAPRIN1 CARD16 CARD18 CARNS1 CASP1 CASP12 CASP4 CASP5 CAT CATSPER1 CATSPERZ CBL CCDC15 CCDC34 CCDC73 CCDC81 CCDC82 CCDC83 CCDC85B CCDC86 CCDC87 CCDC88B CCDC89 CCDC90B CCND1 CCS CD248 CD3D CD3E CD3G CD44 CD5 CD59 CD6 CD82 CDC42BPG CDC42EP2 CDCA5 CDK2AP2 CDON CELF1 CENATAC CEP126 CEP164 CEP295 CEP57 CFAP300 CFAP68 CFL1 CHEK1 CHKA CHORDC1 CHRDL2 CHRM1 CHRM4 CHST1 CKAP5 CLCF1 CLDN25 CLMP CLNS1A CLP1 CLPB CNIH2 CNOT12 CNTF CNTN5 COA4 COMMD9 COPB1 CORO1B COX8A CPSF7 CPT1A CREB3L1 CREBZF CRTAM CRY2 CRYAB CSKMT CSNK2A3 CSRP3 CST6 CSTF3 CSTPP1 CTNND1 CTR9 CTSC CTSF CTSW CTTN CUL5 CWC15 CWF19L2 CXCR5 CYB561A3 CYP2R1 DAGLA DBX1 DCDC1 DCPS DCUN1D5 DDB1 DDB2 DDI1 DDIAS DDX10 DDX25 DDX6 DEFB108B DENND5A DEPDC7 DEUP1 DGAT2 DGKZ DHCR7 DIXDC1 DKK3 DLAT DLG2 DNAJB13 DNAJC24 DNAJC4 DPAGT1 DPF2 DPP3 DRAP1 DRC12 DRD2 DSCAML1 DTX4 DYNC2H1 E2F8 EED EEF1G EFEMP2 EHBP1L1 EHD1 EHF EI24 EIF1AD EIF3M EIF4G2 ELF5 ELMOD1 ELP4 EML3 EMSY ENDOD1 ESAM ESRRA EXPH5 EXT2 F2 FADD FADS1 FADS2 FADS3 FAM111A FAM111B FAM168A FAM180B FAM181B FAM76B FAM89B FANCF FAR1 FAT3 FAU FBXO3 FCHSD2 FDX1 FDXACB1 FEN1 FERMT3 FEZ1 FGF19 FGF3 FGF4 FIBIN FIBP FJX1 FKBP2 FLRT1 FNBP4 FOLH1 FOLR1 FOLR2 FOLR3 FOSL1 FOXR1 FOXRED1 FREY1 FRMD8 FSHB FTH1 FUT4 FXYD2 FXYD6 FYRD1 FZD4 GAB2 GAL GAL3ST3 GALNT18 GANAB GAS2 GDPD4 GDPD5 GLYAT GLYATL1 GLYATL2 GNG3 GPHA2 GPR137 GPR152 GPR83 GRAMD1B GRIA4 GRIK4 GRK2 GRM5 GSTP1 GTF2H1 GUCY1A2 H2AX HARBI1 HEPACAM HEPHL1 HEPN1 HIKESHI HINFP HIPK3 HMBS HNRNPUL2 HOATZ HPS5 HSD17B12 HSPA8 HSPB2 HTATIP2 HTR3A HTR3B HYLS1 HYOU1 IFT46 IFTAP IGHMBP2 IGSF22 IL10RA IL18 IL18BP IMMP1L INCENP INPPL1 INSC INTS4 INTS5 IPO7 IRAG1 IZUMO1R JAML JHY JRKL KAT5 KBTBD3 KBTBD4 KCNA4 KCNC1 KCNE3 KCNJ11 KCNK4 KCNK7 KCTD14 KCTD21 KDM2A KDM4D KDM4E KIAA1549L KIF18A KIRREL3 KLC2 KLHL35 KMT2A KMT5B KRTAP5-10 KRTAP5-11 KRTAP5-7 KRTAP5-8 KRTAP5-9 LAMTOR1 LARGE2 LAYN LDHA LDHAL6A LDHC LDLRAD3 LGALS12 LGR4 LIN7C LIPT2 LMO2 LPXN LRFN4 LRP4 LRP5 LRRC10B LRRC32 LRRC4C LRRC55 LRRN4CL LRTOMT LTBP3 LTO1 LUZP2 LYVE1 MACROD1 MADD MAJIN MAML2 MAP3K11 MAP4K2 MAP6 MAPK8IP1 MARK2 MCAM MDK ME3 MED17 MED19 MEN1 METTL15 MFRP MICAL2 MMP1 MMP10 MMP12 MMP13 MMP20 MMP27 MMP3 MMP7 MMP8 MOGAT2 MPEG1 MPPED2 MPZL2 MPZL3 MRE11 MRGPRD MRGPRF MRGPRX1 MRGPRX2 MRGPRX3 MRGPRX4 MRPL11 MRPL16 MRPL21 MRPL48 MRPL49 MS4A1 MS4A10 MS4A12 MS4A13 MS4A14 MS4A15 MS4A2 MS4A3 MS4A4A MS4A5 MS4A6A MS4A6E MS4A7 MS4A8 MSANTD2 MSANTD4 MTA2 MTCH2 MTMR2 MTNR1B MUC15 MUS81 MYBPC3 MYEOV MYO7A MYOD1 MYRF NAA40 NAALAD2 NAALADL1 NADSYN1 NARS2 NAT10 NAV2 NCAM1 NCR3LG1 NDUFC2 NDUFS3 NDUFS8 NDUFV1 NECTIN1 NELL1 NEU3 NHERF4 NKAPD1 NLRX1 NNMT NOX4 NPAS4 NPAT NR1H3 NRGN NRIP3 NRXN2 NUCB2 NUDT22 NUDT8 NUMA1 NUP160 NXF1 NXPE1 NXPE2 NXPE4 OAF OMP OOSP2 OR10AG1 OR10G4 OR10G7 OR10G8 OR10G9 OR10Q1 OR10S1 OR10V1 OR10W1 OR1S1 OR1S2 OR2AT4 OR4A15 OR4A16 OR4A47 OR4A5 OR4B1 OR4C11 OR4C12 OR4C13 OR4C15 OR4C16 OR4C3 OR4C45 OR4C46 OR4C6 OR4D10 OR4D11 OR4D5 OR4D6 OR4D9 OR4P4 OR4S1 OR4S2 OR4X1 OR4X2 OR5A1 OR5A2 OR5AK2 OR5AN1 OR5AP2 OR5AR1 OR5AS1 OR5B12 OR5B17 OR5B2 OR5B21 OR5B3 OR5D13 OR5D14 OR5D16 OR5D18 OR5F1 OR5I1 OR5J2 OR5L1 OR5L2 OR5M1 OR5M10 OR5M11 OR5M3 OR5M8 OR5M9 OR5T1 OR5T2 OR5T3 OR5W2 OR6M1 OR6Q1 OR6T1 OR6X1 OR8A1 OR8B12 OR8B2 OR8B3 OR8B4 OR8B8 OR8D1 OR8D2 OR8D4 OR8G5 OR8H1 OR8H2 OR8H3 OR8I2 OR8J1 OR8J3 OR8K1 OR8K3 OR8K5 OR8U1 OR8U3 OR9G4 OR9G9 OR9I1 OR9Q1 OR9Q2 OSBP OTUB1 OVOL1 P2RX3 P2RY2 P2RY6 P4HA3 PAAF1 PACS1 PACSIN3 PAFAH1B2 PAK1 PAMR1 PANX1 PANX3 PARVA PATE1 PATE2 PATE3 PATE4 PATL1 PAX6 PC PCF11 PCNX3 PCSK7 PDE2A PDE3B PDGFD PDHX PELI3 PEX16 PGA3 PGA4 PGA5 PGM2L1 PGR PHF21A PHLDB1 PHOX2A PICALM PIH1D2 PIK3C2A PITPNM1 PIWIL4 PKNOX2 PLAAT2 PLAAT3 PLAAT4 PLAAT5 PLCB3 PLEKHA7 PLEKHB1 PLET1 POGLUT3 POLA2 POLD3 POLD4 POLR2G POU2AF1 POU2AF2 POU2AF3 POU2F3 PPFIA1 PPME1 PPP1CA PPP1R14B PPP2R1B PPP2R5B PPP6R3 PRCP PRDM11 PRDX5 PRG2 PRG3 PRMT3 PRPF19 PRR5L PRRG4 PRSS23 PSMA1 PSMC3 PTGDR2 PTH PTPMT1 PTPN5 PTPRCAP PTPRJ PTS PUS3 PYGM QSER1 RAB1B RAB30 RAB38 RAB3IL1 RAB6A RAD9A RAG1 RAG2 RAPSN RASGRP2 RASSF10 RBM14 RBM4 RBM4B RBM7 RCE1 RCN1 RCOR2 RDX RELA RELT REXO2 RHOD RIN1 RNASEH2C RNF121 RNF141 RNF169 RNF214 RNF26 ROBO3 ROBO4 ROM1 RPS13 RPS25 RPS3 RPS6KA4 RPS6KB2 RPUSD4 RRAS2 RSF1 RTN3 RTN4RL2 SAA1 SAA2 SAA4 SAAL1 SAC3D1 SART1 SAXO4 SBF2 SC5D SCGB1A1 SCGB1D1 SCGB1D2 SCGB1D4 SCGB2A1 SCGB2A2 SCN2B SCN3B SCN4B SCUBE2 SCYL1 SDHAF2 SDHD SELENOH SERGEF SERPING1 SERPINH1 SESN3 SF1 SF3B2 SHANK2 SIAE SIDT2 SIK2 SIK3 SIPA1 SIRAL1 SLC15A3 SLC17A6 SLC1A2 SLC22A10 SLC22A11 SLC22A12 SLC22A24 SLC22A25 SLC22A6 SLC22A8 SLC22A9 SLC25A45 SLC29A2 SLC35C1 SLC35F2 SLC36A4 SLC37A2 SLC37A4 SLC39A13 SLC3A2 SLC43A1 SLC43A3 SLC5A12 SLC6A5 SLCO2B1 SLN SMCO4 SMTNL1 SNX15 SNX32 SORL1 SOX6 SPA17 SPCS2 SPDYC SPI1 SPINDOC SPON1 SPTBN2 SPTY2D1 SRPRA SRSF8 SSH3 SSRP1 ST3GAL4 STARD10 STIP1 STT3A STX3 STX5 SVIP SWAP70 SYT12 SYT13 SYT7 SYTL2 SYVN1 TAF1D TAF6L TAGLN TBC1D10C TBCEL TBX10 TCIRG1 TCN1 TCP11L1 TEAD1 TECTA TENM4 TESMIN TEX12 THAP12 THRSP THY1 TIGD3 TIMM10 TIMM8B TIRAP TKFC TLCD5 TM7SF2 TMEM109 TMEM123 TMEM126A TMEM126B TMEM132A TMEM134 TMEM135 TMEM138 TMEM151A TMEM179B TMEM216 TMEM218 TMEM223 TMEM225 TMEM25 TMEM258 TMEM41B TMEM86A TMEM9B TMPRSS13 TMPRSS4 TMPRSS5 TMX2 TOP6BL TP53I11 TPCN2 TPH1 TRAF6 TRAPPC4 TREH TRIM29 TRIM44 TRIM48 TRIM49 TRIM51 TRIM64 TRIM77 TRMT112 TRPC6 TRPT1 TSG101 TSGA10IP TSKU TSPAN18 TTC12 TTC17 TTC36 TTC9C TUT1 TYR UBASH3B UBE2L6 UBE4A UBTFL1 UBXN1 UCP2 UCP3 UEVLD UNC93B1 UPK2 UQCC3 USH1C USP2 USP28 USP35 USP47 UVRAG VEGFB VPS11 VPS37C VSIG2 VSTM5 VWA5A VWCE WDR74 WEE1 WNT11 WT1 XRRA1 YAP1 YIF1A YPEL4 ZBED5 ZBTB16 ZBTB3 ZC3H12C ZDHHC13 ZDHHC24 ZDHHC5 ZFP91 ZFPL1 ZFTA ZNF143 ZNF202 ZNF408 ZNHIT2 ZNRD2 ZP1 ZPR1 ZW10
